Gene lists read by software from the paper's tables and supplementary files (Rummagene). Names were converted to human gene symbols, whatever the organism studied; row order is not kept.

Genes (77): ZEB2, BMP1, FGFBP1, AHNAK, OCLN, TGFB1, TGFB3, MST1R, TGFB2, PTK2, TMEFF1, JAG1, DSC2, GEMIN2, WNT5A, ITGAV, ITGB1, STEAP1, FN1, MAP1B, AKT1, DSP, GNG11, TIMP1, TWIST1, MMP9, TSPAN13, EGFR, VPS13A, CAMK2N1, BMP7, TMEM132A, KRT7, CALD1, ITGA5, IGFBP4, ERBB3, COL1A2, SPP1, RAC1, VCAN, CTNNB1, BMP2, MSN, KRT14, GSK3B, CAV2, STAT3, PLEK2, ESR1, TCF4, KRT19, SERPINE1, NOTCH1, SNAI2, SNAI3, FOXC2, MMP3, MMP2, FZD7, TCF3, TFPI2, NUDT13, NODAL, VIM, RGS2, DESI1, SPARC, COL5A2, CDH1, SMAD2, SNAI1, ZEB1, ILK, F11R, IL1RN, PTP4A1
Column: fcell-06-00041.nxml--Gene_symbol
Caption: is associated with drug resistance and metastatic spread of breast cancer (Li et al., **2**)  EMT related gene expression profile (RT2Profiler™ PCR array, Human Epithelial to mesenchymal transition EMT, Qiagen) of 184AA3 cell cultured (24 h)CAMK2N1RGS2MAP1BGEMIN2FGFBP1TGFB2ZEB2ESR1STEAP1NUDT13SNAI2PTP4A1EGFROCLNSMAD2RAC1DSPDESI1KRT19SPP1SNAI1PTK2GSK3BKRT7NODALTGFB3VPS13AIL1RNTIMP1CAV2TSPAN13TMEFF1TCF3BMP7FZD7STAT3TWIST1CALD1ERBB3AHNAKAKT1F11RDSC2CTNNB1NOTCH1TCF4ILKZEB1CDH1ITGB1PLEK2MSNITGAVCOL1A2FOXC2TFPI2BMP2MST1RJAG1BMP1SERPINE1TGFB1IGFBP4MMP3KRT14TMEM132ACOL5A2SNAI3VCANITGA5GNG11SPARCVIMFN1WNT5AMMP9MMP2

Paper: PMC5913284
